Source: Rummagene, which extracts columns of genes from supplementary tables. Genes are given as human symbols even where the study used another organism, and not in the table's order.

Genes (244): ACO2, MT-ND4L, GLS, CYBA, ADPRM, AARS2, ADRB2, SLC27A1, ACY3, BCAT2, ACY1, DLAT, ADHFE1, ASNS, BOLA3, MLXIPL, ABCA2, ABAT, ACOT7, ABHD12, DAB2IP, BHMT, AADAC, PFKFB1, AMDHD1, MMAA, GHSR, BCAT1, ACER1, ACO1, KAT5, AXL, FMO1, ACADM, ARF1, AGA, BCS1L, MECOM, TNC, CD38, CNR1, AGXT2, ARG1, GSK3B, AFG1L, ADO, FH, ACACA, GFAP, UQCRB, BAAT, ATP5F1A, ADAP2, ABCG1, CAD, CHPF, ABCC1, ABCA5, ALDOA, SLC16A1, ADK, GSS, AGMAT, EMB, ALDH4A1, INPP5D, PRKAA1, SLC3A2, ASAH1, PECR, NDUFA13, ABHD10, ERRFI1, AUP1, AASS, MLST8, DHFR2, AGXT, MYOG, CDA, FAAH, AGL, ALOX12, ADCY1, LTB, ACSBG1, GLDC, PITPNC1, DPYD, FOXRED1, APOC1, ACAA2, NDUFA9, ADA, MIPEP, AHCY, BSG, BCKDHA, ARF4, ADIPOQ, HADHB, CHRM5, FOXA2, ACLY, ACHE, AAAS, APOBR, CPT1A, ELOVL1, AIFM1, PLA2G1B, SLC2A1, SLC28A1, BTK, AGK, ABCD1, DPM2, DHTKD1, ADI1, PRDX3, AGBL1, CRP, ADH1A, AASDHPPT, TFAP2A, ABCD4, AADAT, CMPK2, MTRR, AMDHD2, ANPEP, CAMKMT, ACAA1, AKT1, ABCC4, ACE, LYZ, ADH5, AKT2, ATF2, ALDH18A1, FABP1, ACE2, ACP3, ACSL1, SLC5A8, DGAT2, ATP5F1D, GPI, ACTN3, EPHX2, AANAT, MECP2, ACACB, ANGPTL8, APOD, ABCC8, EDN1, G6PD, DHFR, ASAH2, ENO1, ACADVL, ACOX2, AQP9, LRRK2, GBP5, ALDH3A2, ABHD5, AKR1B1, MT-ND6, ME1, ABCA3, AACS, AK3, ACAD8, AICDA, CMAS, DNAJC15, SLC25A4, GCDH, NCF1, ABL1, B3GALNT1, AATF, ACMSD, AGAP2, PHYH, SLC25A38, C2CD2L, ALDH1L1, ASRGL1, APOA1, CTNS, AK5, ABCA1, CARNS1, PHGDH, DERA, SLC25A1, ABCD2, D2HGDH, BST1, GCAT, A2M, ALDOB, MPV17L, AOX1, ENDOG, HMGCS1, ALDH1A3, HDAC4, CCNB1, ALDH5A1, MTFMT, OLAH, AKR1C1, ARSA, COX19, SERINC3, AGPS, ALDH6A1, ACAD9, CERT1, ACOT8, HK1, GLYATL2, PRR7, GDA, PFKFB2, ABCA12, A3GALT2, APP, ACSL3, LIPE, ABCG2, BCKDK, ABHD3, AARS1, LCN9, PDHX, SLC16A10, SRXN1, KLHL22
Column: BLOODA_ADV-2025-016155-mmc2.xlsx-Supplemental_table_3-Unnamed_2

Genes (320): LPGAT1, BDH1, FDXR, ACSL6, ACMSD, DNPH1, ADI1, PGD, ACTN3, ACAT1, PDHA2, CDIPT, AICDA, B4GALT1, NUP107, GCKR, PLA2G3, ME2, CAD, BHMT, BCKDHA, AGT, GRM2, BAAT, ATP5F1B, ABCA8, AP2A1, SLC16A3, CYBB, ALOX15, APOC1, ADA2, FAH, ADGRF5, SLC2A10, COXFA4L3, DPYD, PHGDH, G6PC1, NCF2, PSTK, DERA, AIFM2, AIMP1, BOLA3, FABP3, ABHD4, BST1, MT-ND4, CARNMT1, ALDH18A1, DTYMK, ABCB4, AANAT, ACACA, ENO2, AKT1, SLC28A2, ASPA, PARK7, LONP1, NDUFA13, FXN, SLC1A4, GPD1, MCEE, SLC19A2, ACSL3, PECR, SBNO2, ABHD12, APOBEC1, LARS1, HADHA, APRT, HPGD, SLC25A1, ACY3, BID, APAF1, AOC1, AGXT, ATP5F1E, SLC16A1, DGUOK, AHCY, HPRT1, MT-ND1, PIK3IP1, AQP9, UCP1, BCKDHB, AGPAT1, PDHA1, CTSA, ARG1, ASL, CDA, FPGS, PANK2, SLC43A1, ADO, MN1, ABCA2, ALDOB, ACAA1, DGAT2, AUP1, HSD17B4, CHCHD10, CD36, COX7B, FADS2, ADCY1, ACAD9, MAPDA, ACADVL, CPTP, ADPRM, AMBRA1, AMT, FAAH, SERINC3, ABCB1, APOB, TK2, PINK1, ARSB, ABCD4, CDKN1A, MTM1, RORA, TNC, DGAT1, ABCB11, SYK, GAPDH, BLTP1, GDA, PTGS2, APOD, MTTP, ABCA12, ISCU, AVP, BORCS8-MEF2B, ABCD3, SLC25A5, DPYS, FMO2, OXA1L, CMPK1, PLTP, ALDH4A1, ACADL, ALDH1L2, MTOR, ANGPTL3, ACACB, CALM1, CRMP1, ACLY, CBFA2T3, ADCK1, AHCYL2, AFMID, AASS, DLST, AKR1C3, INPP5K, GLYATL2, SDHA, ADAM9, MT-ND4L, CPT1A, ADSL, ABHD3, APIP, ALDH1A1, IL4I1, ACOX1, AZIN1, ASNS, ADH1B, NADK, ABCC5, ASS1, DLAT, ALDH1A3, CDK1, ALG10B, SLC27A1, ACO2, ACSM1, CDO1, ARF3, PON3, AIFM1, KIT, SCARB1, DCK, DBI, CYP27A1, LDLR, ALOX12B, A4GALT, ATP5F1A, ANXA1, ECHS1, PFKFB2, ACAT2, CEACAM1, BLMH, GSTM1, ACER2, ENO1, ACO1, ACADSB, AFG1L, NCF1, SLC32A1, GLS, EPHX2, ACAA2, ABCA1, AK5, APOC2, MCTP1, CHIA, COX15, GPT, SERINC5, ABCC8, SLC27A6, AKR1C2, FH, ATP2B4, CREBBP, ABCA3, DCTPP1, ABHD1, CLDN1, ZNF292, ACOD1, XBP1, ROCK2, MT-ND5, ABCG4, CARMIL1, CEBPA, GCDH, IDH1, ACSM3, ABHD12B, BCS1L, AK4, CS, ADK, NDUFB4, IDH3G, GPI, ABCA7, PRKAB2, CYP4F2, ACSL1, HSP90AA1, CDK5R1, ALDH3A1, ARSA, ACOT7, RRP8, ELOVL4, KHK, LRRC8A, APPL2, ACHE, FTCD, APOA2, CBS, ADHFE1, NDUFB9, CERK, GPAA1, ACADM, B3GALT1, BTK, MMAB, CCKBR, RGN, HSP90AB1, COA1, AGMAT, ABCG1, ADIPOQ, PLIN2, UQCRB, CD38, ABO, AGMO, ABCB7, ELOVL1, BECN1, AGBL4, BCAT2, OSBPL2, ABCA10, AMD1, AASDHPPT, ADPGK, BSCL2, AGXT2, VCP, CHPT1, ADA, AARS2, ABCA13, ABCD2, G6PD, PSAT1, GOT1
Column: BLOODA_ADV-2025-016155-mmc2.xlsx-Supplemental_table_3-Unnamed_3

Genes (352): SLC43A2, CAD, DERA, FH, CEPT1, DUT, ARG2, ABCA13, ENPP1, NDUFA6, PITPNA, AIMP1, BAK1, IRS2, BID, PIP4K2A, AKT1, LIMA1, CKMT1B, DNAJC30, THEM5, ADSL, AOX1, IRS1, ACADM, ELOVL5, MDH2, AQP1, ALDH1L1, GLTP, CXCL16, AHCY, FABP2, CAMK2G, ANTKMT, CYP7A1, ALAS1, ALDH8A1, CARD11, DTYMK, UCK1, GDA, ACAT1, TXN, ALOX5, IMPA1, ACSL6, LRRC8A, MT-ND2, ASS1, CRHBP, JUN, MMACHC, CYP4A11, SLC25A12, ARSD, ENPP2, AMD1, AFG3L2, PUDP, ACACB, HHATL, CERKL, ANGPTL4, ITGB2, ATP5F1C, ALOX15, ATG14, ENO1, FMO5, TTC19, HPGD, GOT2, G6PC1, DAO, NUP188, APOB, SLC36A1, ATF3, LIPF, ATPAF2, ALB, KGD4, OXCT1, AGMAT, B4GALT2, CANT1, C2CD2L, IDH2, EP300, ADA2, APOBEC2, MLST8, AGPAT2, CLN3, TES, DLD, SDHAF3, APOE, EHHADH, LCT, CSAD, AASS, LPGAT1, PROCA1, CDS1, PDHA1, GLS2, PANK2, ENPP7, BCKDHB, D2HGDH, ALDH3B1, FTCD, PRELID1, LCN12, AK5, ARSA, ASPA, COXFA4, ABHD2, ABCG1, ACADL, ABCA12, ABHD13, SLC1A5, MMAA, CPOX, ADRB1, ARPP19, B3GALT1, SARS1, ACSL3, CS, APOA1, CCL19, CARNS1, CPS1, GPLD1, CD38, IARS1, ENO2, G6PC2, SLC27A2, SLC16A3, ACAA2, CPT1A, GPD1L, DCXR, COX6A1, ACO2, OXT, B3GALT2, ADCY1, CERS1, ABCG5, LPCAT1, ACER3, UCP1, ALDOC, PRKAG2, MTOR, NADK2, C2orf69, CST7, ACACA, DCK, COQ10A, ADI1, CCNB1, AIFM2, ABHD12B, ADSS2, SLC19A3, AARSD1, CHCHD2, EPM2A, MDH1, DBI, SETBP1, ACSM3, FADS2, ABCA8, PPIF, KYAT1, ETS1, ASAH1, LRRC8C, PFKFB1, PHYH, AZIN2, GLUD1, CYP4F2, ACTN3, KDM1A, AGPAT1, ATP2B4, ADH5, SCP2, GAPDH, BECN1, ABHD3, KCTD7, SLC28A3, CALM2, ABCC6, ALOX12, CROT, PARK7, AGBL5, CISH, ASL, MAPDA, SLC45A3, HAAO, ACOT7, FIG4, CALM3, PTGS1, ADGRB1, FAAH, PFKFB3, ITGAM, GSTM2, DGUOK, ECHS1, FHL2, ACHE, ABHD16A, MGST1, ABHD12, SLC16A7, AKR1C1, GSTP1, AIFM1, IBA57, PSAT1, PSPH, GPX1, ABCA2, ALDH1B1, ADH1C, GSTZ1, ALDH18A1, ACLY, NDUFA13, AZIN1, SLCO2A1, ATP5F1A, BCKDK, ACSS2, CDO1, ACO1, APOC2, ATP7A, ADHFE1, CYP8B1, MPI, FABP5, ADCYAP1R1, SURF1, SLC2A12, CMPK1, STARD3, GLS, MT-CO1, PLPP1, AMT, ACSM1, ATP5F1D, ADK, AKT2, ABCA1, AP2M1, ACAT2, HACL2, CBS, AK3, VCP, SLC27A1, AVP, UQCRQ, ACOT8, ARG1, DPYD, PDHB, ACSL5, BOLA3, RIDA, ALDH4A1, ADCY10, GCLC, ZC3H12A, DHFR, ATG101, DMAC1, SFXN1, ALDOA, AFMID, BMX, ACSL1, ACE, SLC2A3, PRKAA2, ENO3, ACBD4, HK1, PLIN3, CHIT1, AGTR1, CDA, ACOX2, MTMR1, CARS2, NAMPT, HTT, PGLS, ICA1, ABHD5, ABCB11, ABCD1, SIRT1, NT5C, GART, ERCC2, CAV1, ELOVL4, AKR1C3, DLAT, ABCD2, ACSL4, PAWR, TYRP1, ENTPD4, ACAN, PGD, NCF2, MT-ND4, DPYS, DDIT4, ALDOB, APOC1, COX4I1, GLB1, MPV17L, FAH, AIMP2, ACADVL, SERINC5, CA5A, PGAM1, BHMT
Column: BLOODA_ADV-2025-016155-mmc2.xlsx-Supplemental_table_3-Unnamed_4

Genes (366): INSIG2, B3GALT1, LRRC8D, SLC25A13, RPE, ATP5F1A, CCNB1, RPTOR, ARSA, CALM3, ABHD2, ENO2, HGD, CPS1, ENO1, MPI, FABP4, CLN3, DERA, FGF1, IDH1, ABCG5, UQCRC1, ENPP4, SLC5A1, GLS2, ACAA2, MTMR10, IRS1, SLC22A5, ADPGK, CAMK4, TIGAR, ANXA1, EPO, SFXN1, ACO2, GPD2, ADCY2, IDH2, ABCD3, AWAT2, ACOT2, CHCHD10, ALDH3A2, SCP2, FABP3, SRF, PITPNB, FOXK1, PRTFDC1, GLO1, ITGAV, FABP5, FBP1, HAAO, ACOXL, AGT, SLC27A2, SLC36A2, CERT1, GCH1, XYLT2, CBL, ACTG1, AKR1C2, ACAT2, ZBTB16, ABCA13, DCT, ANGPT1, CMPK2, SLC29A1, ATP5F1E, IARS2, NCF1, DHFR2, ACSBG1, GSTP1, APRT, CCL19, APPL1, APOE, ASRGL1, AK5, APIP, G6PC3, ALDH2, ASL, AK9, NMNAT1, SHMT2, SLC22A1, ENPP6, CNR1, IVD, MDH1, HBB, ENPP1, ALOX15, NT5C1A, DLAT, APP, ACSL3, AMT, PARK7, GPI, GAA, COXFA4, CDS2, PDX1, AGPAT2, ACP6, ABHD17A, ENTPD5, ADPRS, SLC16A7, ADH4, NDUFA6, PIP4K2B, GATA1, ABHD16B, ALOX12B, CCL21, ALDH6A1, ABL1, GDA, GNAS, APOC2, SDHB, SLC7A5, CYP2D6, ISCU, CMAS, DNAJC15, DHRS7B, PRELID2, LPGAT1, AZIN2, IRS2, DGKA, ADPRM, HSD17B4, PRKAG2, GCKR, SDS, ARF1, GPT2, ENO3, ABCA2, CS, CPT1B, ARSF, ELOVL2, MMADHC, PDK4, DGAT2, COQ10B, APOL2, IGF2, CTH, ADIPOQ, GMPS, ACOX3, ATP5F1D, HSP90AA1, ALDH18A1, BCKDHA, ALDH1B1, GLTPD2, CTPS1, ACADVL, SFXN2, ARL6IP1, ABCB1, NDUFA13, ASAH1, ACAD8, ABCA3, ABHD12B, PHB2, CAV1, AICDA, CAD, CYP4F2, CPEB4, ECHS1, AKT2, ACBD5, MT-ND5, GFM1, FMO1, ALKBH7, ARPP19, CDK1, ARG2, CBS, PGAP1, DPYS, THBS1, CDA, IDH3A, ECH1, ACSM3, ABCA8, ELOVL5, SLC1A1, ASS1, ASPA, ALAS2, PFKFB4, B4GALNT1, ABHD4, AKT1, CDO1, FTCD, DGUOK, NT5C, AGK, NDUFB6, GPX4, CROT, INPP4B, CAPN2, IDO1, AGO2, TYSND1, SCO1, TPI1, ADCY5, ALDOB, AGTPBP1, SARS2, ACADM, CSAD, GPT, APOB, G6PD, COQ9, CARS2, COX8A, GBE1, CLU, FADS1, ADGRF5, AVP, CLDN1, PLPP2, AQP8, OXT, PRKAA2, KLF5, ABHD12, UCP2, ABHD16A, PAH, IMPA2, VSIR, ADI1, ACOT4, ACMSD, PSPH, AQP7, DLD, GLYCTK, ACSL5, ALDOC, C1QTNF12, ERCC3, AIG1, DGAT1, ACOX1, BAX, ATG13, BCKDK, MAPDA, SLC25A17, DHFR, TUSC2, SLC16A8, SLC25A33, ACSF3, ADSS1, GOT2, GNE, DBT, GSTM3, KCNAB2, CYP4A11, HMGCL, ALOX12, ABCD1, ABCD2, TNF, CES1, GCDH, UCK2, AVPR1A, ACSM1, MNDA, GCLM, ITPA, PGLS, COA6, ADA, GLRX, LRRC8C, APOBEC3A, ALDH3B2, ITGB2, ME1, LPIN1, ADK, BAAT, APOA1, RAB7A, RIPK1, SLC25A29, MTOR, AKR1B1, BHMT2, G6PC1, GRB10, BMP6, AMPD1, PNPLA2, AGPAT3, GSTZ1, PNP, DMAC2, MPO, PCCA, MBTPS1, CMPK1, AKR1C4, DLST, MT-ND3, CERS2, ATF5, MMAB, NADK, DHODH, ZNF292, MECR, MLYCD, AHCY, ILDR1, GLUD1, ABHD1, ACLY, SLC2A14, APOA2, TK1, FBXL4, NDUFA10, HHAT, ACACB, ACSL4, CARS1, PDHA1, KAT2B, ABCB4, ABCG8, ODC1, SLC27A6, FADS3
Column: BLOODA_ADV-2025-016155-mmc2.xlsx-Supplemental_table_3-Unnamed_5

Genes (384): FADS3, CYC1, SDSL, PGAM1, BHMT, CMPK2, ARSG, ALKBH7, CYCS, DPYSL2, MYB, SLC7A7, FABP3, ABHD6, TIGAR, APOBEC1, ACOT12, HACL1, APOBEC3B, COX7A2, FOXRED1, ETHE1, BCO1, FABP4, IRS2, SDHC, PTGS2, H6PD, SIRT4, PLTP, HAL, APOA4, C1QTNF3, HPD, UCP3, GBE1, ADIPOQ, PNPO, LARS1, AOC2, PLA2G5, GAD1, PPP2CA, PPARG, ENO3, ACMSD, ASNS, SLC27A4, CRY1, ABHD16A, LRRC8D, ADCY3, ACSL3, APOC1, PC, PGM2, HSD17B4, ADK, SLC45A3, ABCA2, GCSH, GLYCTK, DPYD, AGPAT4, PCTP, MTX2, NDUFA2, CPT2, ADH1C, UCKL1, PLPP3, ACSL1, ASL, B3GALT2, AMACR, SLC15A4, SLC29A2, RRAGD, AMT, ABCD1, ARHGAP11B, GLUD1, MMACHC, CSAD, FAR1, CTPS2, ARPP19, IREB2, CARS1, CPTP, SPTBN2, CYP4A11, ENO2, SLC5A2, APOA1, DLAT, ATP6AP1, DLD, IRS1, MDH1, COX4I1, CTH, PIP4K2C, AGPAT3, CHCHD2, ABCA8, APCS, ACADL, MTTP, ADIPOR1, PRKAA1, ABCC2, ADH5, MLYCD, AGK, ABCA5, B4GALT1, ECSIT, BDH2, AGTR1, PRKAG2, ACADSB, IDO1, ACSBG1, OTC, ABCB4, EPRS1, CD79A, ITGB2, CCR7, HDLBP, AZIN1, GSTZ1, PITPNC1, SCD5, SERPINE1, DCK, NDUFB8, GATA1, PINK1, GPT2, COX11, BRCA1, NT5C1A, SLC22A2, NOS3, PRELID3A, CRP, SLC7A8, GOT1, ABL2, ENO1, PCCB, MT-ND5, DGKB, ASS1, SLC7A11, ALOX12B, SFXN3, APOB, CARS2, GRHPR, MIF, HPRT1, ARHGEF2, AKR1C4, DTYMK, NMNAT2, COA3, ATP5F1B, ALOX15, RPIA, ACOT9, B4GALNT2, ENPP3, ETFDH, ENTPD7, DECR1, CCL21, ATP5F1E, FOXK2, FIG4, AFMID, LDLR, SLC5A12, FBP1, SUCLA2, KHK, SEPSECS, NQO1, ADSL, APRT, ARL2, PGK1, ACSS2, ATP5MC1, MLXIPL, FOLR2, NAA10, ABCG2, SLC36A1, CYP1B1, ABHD12B, CDK1, ABHD5, ALDH3A1, ASMT, AUH, ACSL6, ANXA8, CBS, ODC1, PGAM2, MTMR11, GGT1, CYB5R1, NDUFB6, ECHS1, ELOVL3, TNF, ITGB3, CERS3, SLC30A10, BCL2, ABHD15, AGAP3, CMPK1, APPL1, MTOR, ACSL4, ALOX12, ALDH6A1, CRYM, ERCC4, DBT, CTPS1, AGL, SLC36A3, ENOPH1, COX15, SLC16A8, GHITM, FMO1, AKR1C3, GLUD2, DHFR, MID1IP1, XDH, ASAH2, MT-ATP6, MRPS14, PGM1, KMO, ADSS2, IDH3B, BCKDHA, BAALC, ACE2, CREB1, SCO2, ADCY8, ACVR1C, BNIP3, GRB10, DGUOK, LILRB4, FASN, ACAT1, ELOVL5, BECN1, ALDOC, SLC27A3, SLC2A2, COX10, INPP5A, TP53, ACAA2, AKT2, UBE2L6, CORO1A, OXT, DBI, APOL5, ABHD16B, LRRC8E, ACTN3, ADH4, NANP, JMJD7-PLA2G4B, GSK3A, SOD2, LDHA, BCKDHB, NCF4, ACAT2, PDHX, CHP1, LSP1, AACS, FAH, PDK3, AKT1, FMO3, AVPR1A, FADS2, NDUFA11, PIGA, ACADM, TK2, PNP, AMPD2, MDH1B, FIS1, ACOX2, ABCA3, HDAC6, DGAT2, ABCD3, NCF2, HK1, IDO2, TWIST1, HBB, ATG12, CYP2D6, FH, FITM1, GHDC, CX3CL1, SUV39H1, GDA, ALDH3B1, MBTPS2, ABCG8, CPS1, ACER1, HAAO, CIDEC, SLC27A5, ADA2, GLS, INPP1, COX6A1, NT5C, PAOX, GUK1, ABCC1, MT-ND4, PIK3C3, G6PD, PARK7, G6PC2, PCBD1, ARL6IP5, NUDT15, SHMT1, TOMM22, ALDH4A1, INSR, PRDX1, PROCR, MECR, ACSS1, RHOA, ASAH1, GSTM4, APOC3, ACOT4, NADK2, SCP2, C1QTNF1, CAV2, OXSM, SESN2, HK2, INSIG1, ATIC, AGTR2, HHATL, ABHD17B, ALDH2, LCN1, ACP5, AKR1B1
Column: BLOODA_ADV-2025-016155-mmc2.xlsx-Supplemental_table_3-Unnamed_6

Genes (360): AGT, PITPNM1, RPTOR, DGKD, GRHPR, SLC5A12, ATP1A2, ASNSD1, EMCN, ABHD2, C1QTNF12, HSD17B12, PARK7, GHR, MAPK1, ACOX3, MTMR12, ADCY4, TNFAIP2, GLRX5, ETFA, ABCA5, ABCA3, DBI, PDGFA, SLC5A8, BHMT, FAR2, AHR, ALCAM, ECH1, CLK2, GART, TBPL1, NCAPH2, ALDH3B2, ACSL4, SLC1A4, SLC25A13, ABHD16A, FADS2, AMT, MDH2, HDC, GNMT, TYMP, COA5, THBS1, INS, FBLN5, COX4I1, CDO1, AGRN, DECR2, APOC1, LANCL1, SESN1, NT5C1A, ACP6, DLD, NADSYN1, CA5A, ARSH, DUT, CPS1, GBA1, LRP1, CD79B, CD24, CD36, PAICS, NDUFA1, PTGS2, PIK3CA, DHODH, MT-ND5, HPRT1, USF1, TXN, GGT5, MID1IP1, ARNT, PPP2CA, NMNAT3, MT-CO1, NDUFA11, ALOX15B, ABHD17C, BCAT2, SHMT2, AGXT, LDHA, BRAF, ACSS1, DDO, ERCC5, MRI1, ABHD16B, DGAT1, FFAR3, PDHB, CHP1, MMP3, LEP, NUDT2, ACSL3, HNF4A, AQP1, SLC25A19, PRKCD, MT-ND4L, NTSR1, FPGS, OAZ1, IRS2, UROC1, AKR1C4, PET117, ASS1, GOT2, NDUFA12, GYG1, CAT, EARS2, MLST8, GAA, GLS2, APOBEC1, PDHA1, ESYT1, NUDT16, ATP7B, ATG5, APIP, ABCB11, DAB2IP, COX4I2, LDHC, BNIP3, AZIN2, SLC27A2, BTN2A2, BPGM, FBP2, CRMP1, SORD, GSS, IDO1, AMPD3, SCAP, ALAD, SDHD, ADSS1, OGDH, SLC2A3, PRELID3B, PRKAA2, ADH6, CCR7, DPEP1, COX16, PLPP6, ATG16L1, UQCRFS1, FAH, ABHD14B, XDH, LDHB, INPP5B, CDK4, AGPAT1, AKR1C1, PPP2R5A, DPYSL3, IMPDH2, SLC36A2, APOBEC2, PRPS1, B4GALT2, CEL, ENO3, ACSM3, ATPAF2, ABHD1, MMADHC, KLF1, PRKAG2, APOE, NANS, IL4I1, ACER2, MIEF2, PYGL, AUH, GLDC, CPT2, FMO1, DGUOK, QDPR, ENO2, DAGLA, ALKBH7, BID, PCK1, APPL2, BCKDHB, SLC16A10, ALDH5A1, ACACA, ASRGL1, CHCHD2, ACAA1, COX6A2, ABHD5, NADK, AP3B1, APOA1, KYNU, PCK2, APOB, AIFM2, LDLR, CTH, AKR1A1, FOXRED1, CYP1A1, ACOT6, ACOD1, DALRD3, DARS1, FITM2, ADIPOR1, NAA11, COA6, ANXA8L1, ASAH2, GAD2, CROT, CTPS1, HAGH, CRH, HAO1, HDLBP, LRRC8E, ALDH3A2, SNCA, ABCD3, TNFRSF11A, ACADS, APOA2, TWIST1, APRT, ABCC3, LARS2, AGPAT4, BMAL1, GLUL, PLA2R1, KCNE5, NT5C3A, DLST, ELOVL2, IDO2, CHDH, ADRA2A, SPTLC1, AIFM1, B3GNT5, BCAT1, FLCN, PAOX, TALDO1, ACSL5, ATP5MC2, GCK, FABP1, PPP2CB, MAPDA, ATIC, CD320, ACLY, CYP2D6, DAO, CERT1, PITPNB, NT5C, PKD2, MRPS16, CYB5R3, MTRF1, SLC27A6, GNAI3, BHMT2, UPP1, SLC38A1, COX18, EP300, CERS4, BACE2, NUDT1, CYP4A11, AICDA, SLC22A9, PIGB, UQCRB, ICAM1, APOD, IDH3G, GCDH, DGAT2, CYP1B1, ATP5IF1, PLOD2, GDE1, KAT2B, DDB1, CYP3A4, SCP2, ACER1, IDH2, ADH1B, DDHD2, AKT1, ENPP7, AOC2, ADSL, AOC3, ACAT1, AKR7A2, ADH1C, LPCAT1, APOBEC3C, INPP4A, COX14, IL6, FMO2, CTPS2, ABCD1, ANGPTL3, DDAH1, DHFR2, CBS, ATP5F1C, GSK3A, DTYMK, AFMID, ELOVL6, BAD, TNF, CYP4F3, ENO1, HGD, INSIG2, CMPK2, TP53, HK1, PRDX6, APOC2, UMPS, ENDOG
Column: BLOODA_ADV-2025-016155-mmc2.xlsx-Supplemental_table_3-Unnamed_7

Genes (345): NDUFA12, HNMT, AKR7A3, APOC4, ANGPTL3, IDH3A, MGST2, ETFB, NFS1, AOC3, FAH, DHFR, PDK3, AKR1C3, ACADSB, DLST, CSAD, ELOVL7, ALDH2, NT5C1B, SRR, PTGDS, APOBEC1, ENO1, CPTP, NEU1, ARPP19, SLC2A4, ACOT12, B4GALT6, GOT2, ACSL3, CTPS1, CRY1, BCAT2, PRPS1L1, ADH4, SNCA, SLC16A9, NDUFA10, ACOT1, GBA2, PNP, APOC3, MGLL, SESN2, ACE, C1QTNF12, NAA15, ABHD5, ASNS, CALM1, TIGAR, ENOPH1, DGAT2, B4GALNT1, AKT2, CYP4A22, CAPN10, BCAT1, UPB1, APOB, LPCAT2, AKT1, DNAJC15, ABCB4, ENO2, ME1, ACER3, PYGM, ATP5F1D, ALAD, ALDH6A1, TOMM34, HOGA1, CYC1, SLC36A4, MT-ND5, DDC, ABHD2, ATP5MC3, KYNU, INPP5D, AMDHD1, UCK1, HAO1, CYP1B1, ACP5, PRKCD, NR1H2, EARS2, USF2, ENO3, ARG1, TKT, GLTP, CYP2A6, SLC5A8, ATP5MC1, GAL3ST1, CLN3, CD19, PGK2, CD48, BHMT, PIGC, IRS2, CTNNB1, AGMO, AGPAT2, ETHE1, PPAT, ALDOC, THBS1, ESRRA, MPO, DARS1, ACOT8, DPYSL4, ABCD1, SLC38A5, YY1, DAO, PRAM1, MTOR, SLC1A1, ABCA4, BAAT, PITPNM2, POR, ALDH4A1, CLDN1, CLTRN, NUDT18, ARSA, CAPN2, GALE, ADH7, DNM2, ABCD2, LTC4S, INPP4B, COX7C, SLC25A1, TXN, CST3, NDUFB7, GIT1, ACADS, GNMT, COX5A, RPS6KB1, CTPS2, ACACA, HPD, SPTLC2, ACSS2, SLC17A9, HK3, MTRFR, MCEE, AKR1B1, FABP3, HNF4A, DDAH2, C1QBP, TNFRSF11A, ACSL1, GPI, GGT1, ALOX5AP, FASTKD3, NRK, TYMS, MT-ATP6, CERS6, GLUD1, FMO5, ACER2, P3R3URF, AFG1L, FAF2, PTGS2, OXER1, ACOT6, GAD1, AHR, CETP, ACMSD, SLC27A3, CDIPT, ATP2B4, AGER, CHDH, GSTZ1, IRS1, MT-CO3, MTMR2, ACSL4, COX16, ALDH1A1, COX4I2, SLC27A4, APRT, DGKE, MT-CO1, OXSM, APOA4, AKR1C1, NAMPT, PFKM, PLPP7, FCSK, ARSI, ADCY5, BCL2, RUBCN, GPT2, PRKAA1, CRHR1, ADH1A, AMPD3, OAZ2, G6PD, SDHA, PDK1, GDA, PPP2R1A, ELK1, ACACB, EEF1E1, NIT2, ALOX5, ATP5IF1, LIPC, INSIG1, MAP6D1, LDHC, ITGAV, PAICS, LIPT1, SCARB1, LDHA, ACADM, KMO, DBT, CPT1B, TKFC, ATG5, MT-ND2, PPARD, MCCC1, BCKDHA, GPX1, APOBEC3A, PDGFB, YOD1, CDH13, BIK, NEUROD1, HIF1A, SLC27A2, ANGPTL8, ABHD16B, PKD2, CKB, APOBEC2, PDHA1, DGUOK, MAT1A, BCS1L, IDO2, UPP2, EPRS1, COXFA4L2, APOO, SLC17A6, MTAP, MT-ND1, GADL1, BRCA1, ATG10, COX15, NADSYN1, CCNG2, CBS, LOC102724560, HDAC6, PDK4, SLC1A5, ACAA1, AMT, KCNH2, FABP12, FOXRED1, FMR1, LDHB, GYG2, HK1, GBA1, NT5E, SLC27A5, SLC27A6, NUDT19, SLC30A10, ALDH3B1, GOT1, ABCA7, IL1B, NR1H4, COA6, BTK, SLC25A33, FH, APOA2, KHSRP, DCK, ACADL, MAPK3, ALDH1B1, AGXT2, OXCT2, PHGDH, LRP10, LDAF1, TRIAP1, ADSS2, KYAT1, COQ9, PLA2G6, MTHFD1, AKR1A1, PLEKHA8, ADCY1, SIRT5, GDPD1, LPCAT1, APOBEC3D, ZNF33B, SAT1, SREBF1, GLRX5, CERK, ACOX2, FBP1
Column: BLOODA_ADV-2025-016155-mmc2.xlsx-Supplemental_table_3-Unnamed_8

Genes (341): ATP12A, SLC27A2, MCCC2, GYS1, MLYCD, CPT1B, ABCD3, FBP2, ABCD1, MT-ND1, PDGFA, APOBEC2, FOXO1, CLPX, ABHD2, ACER3, HAO2, STAT5A, ACADM, CD55, ARSB, SLC1A2, GNMT, MPO, GAPDH, ACOD1, OAZ3, CCL2, TYMS, FRRS1L, ACY3, ASS1, GUK1, DBT, ABCC8, G6PD, ASL, MMUT, NNT, ATP5MC2, ITGB1, GPI, GLUD2, CH25H, CDKN1A, TP53, IDH1, COX15, ASPSCR1, NDUFA10, PIGF, CLTCL1, NFU1, NT5M, CDO1, PNP, ZC3H12A, ANKZF1, ADCY2, IRS2, MPC1, APP, SDHB, PGAM2, CPT2, CLU, NAPRT, GPX2, EEFSEC, FABP3, SLC38A2, NR4A2, UQCRFS1, APOOL, UCK2, HPRT1, AGPAT1, PPP2R1B, FOXM1, GOT2, PCK2, ENPP4, ENO2, FABP2, NT5C2, DCK, LOC102724560, HAAO, MTHFD1L, CLN8, COX10, PTGS2, CAV3, AGK, KYAT1, SLC38A1, INPP5E, ATG101, PCK1, GLTPD2, CDC42, NEU2, MTHFD1, XDH, SIRT1, AGXT2, SAT2, SUCLA2, PLPPR1, ARSJ, ALDH1A1, ALDH4A1, IDO1, AKT2, ANTXR2, ZBTB16, GATC, BRCA1, COX17, COLEC12, ACADL, ADGRB1, DDB1, CAMK2A, GGT5, ANO1, FITM1, ALDH8A1, ATP5F1E, TIMM23, BHMT2, DARS2, RPS6KB1, NDUFA11, MIF, CDS1, PPP1R3A, ACAT1, PRKAA2, HTR2A, NDUFA12, MBD4, PAH, UPP1, BCAT2, GCSH, SACK1A, ACOX1, APOBEC3A, BHMT, OC90, C2CD5, FH, AGPAT3, PDHA2, ABHD3, MRI1, CBR1, GUCY2D, TPI1, IDH3A, NT5E, ATP5ME, COX18, CERK, SLC2A6, BCR, CHP1, DHFR, IL4I1, OXER1, SSTR4, NDUFS8, SLC27A1, MT-ND2, FFAR2, TIMM50, UGT1A8, CKM, SLC19A1, LPCAT4, APOBEC3F, AKT3, PMPCA, PRPS1, UQCRC2, PARK7, HSD17B12, CA8, IL18RAP, APOB, BDKRB2, METAP1, CYP4A22, TXN2, H6PD, HK2, CTPS2, ADCY6, KYNU, CTH, PPCS, DNPH1, GLTP, ADI1, INPP5A, B4GALT3, BOLA3, NAA16, SLC17A1, DECR2, PRKAA1, PEX13, UROC1, TAT, ARPP19, MT-CYB, APOE, AMT, OTC, ALDH3B2, NR1H3, C1QTNF2, ATG7, IDH3B, ETFB, NDUFA2, C3, BCKDHB, PTGDS, COX6B1, PDK4, MFSD2A, INPP5K, SLC25A11, ABCA8, AKR1C2, ATPSCKMT, LDHAL6A, BCKDHA, DCTD, PDLIM1, MMACHC, ASNSD1, HBEGF, GOT1, CYP2D6, HSD17B8, TRIB3, GCLC, HHATL, ABHD6, ALDH1A3, SLC27A4, SLC6A5, FPGT, DUOXA1, GOLGA2, GLYCTK, LDHA, APOBEC3B, ADIPOR2, FABP1, GBGT1, LCAT, ENO3, ME2, DHODH, FOS, MTMR3, ENO1, APOA1, GAD2, PIK3R1, RPTOR, ALDH1B1, ACSBG1, MPV17, AK4, ARG1, PRTN3, ALDH7A1, ALDH2, RORA, UMPS, SLC17A7, AKR1B1, MTFMT, DEGS1, CPS1, ACYP1, ACACB, PISD, ENPP2, NAMPT, ADGRF5, SREBF2, TFR2, ACSBG2, COQ9, CERS3, PPARA, CYP2W1, ACSL3, GNPAT, DGKG, CYP1B1, STX3, ALOX5AP, ADH5, PLOD2, CRY1, SLC25A36, GCAT, ITGB3, WASHC1, APOA4, LRP12, ALAS1, ODC1, APOC1, ELOVL3, ABCA5, GALK1, MT-ND6, EEA1, PRPS2, GMPR, BIRC2, ACSS1, SESN3, DPYSL5, CYP4F12, PRKAG2, DAO, COX5A, PITPNM3, GDPD3, COA8, DYRK2, COX7A1
Column: BLOODA_ADV-2025-016155-mmc2.xlsx-Supplemental_table_3-Unnamed_9

Genes (323): ACACB, HDAC4, OAT, CNR1, ALDH2, AGPAT1, GLTPD2, PAFAH1B1, MAT1A, ARHGAP11B, C3, TIMM44, COX4I1, AKT1, KCNK17, ASPA, ENPP7, ACOX2, ENO3, HK1, ANTKMT, EHHADH, SLC17A8, ACAA1, PLA2G6, MT-ND4, PTGES, C1QTNF2, ABCD1, EPRS1, FITM2, PYGL, PRDX2, ACAT1, APOB, P2RX7, ME3, ASS1, SLC22A1, PPARG, PIGG, STAT5B, ATP6V1E1, ALDH5A1, IDH3A, AGPAT4, PLTP, LARS2, ACAD11, COG8, CAT, DCTPP1, CYP27A1, TDO2, ACYP2, RAB38, NEU3, TK2, SDHA, OTC, MMADHC, PARK7, ACVR1, IRS2, SLC6A9, AKR1C3, PRKAB1, UCKL1, SACK1B, CLTRN, LDHAL6B, CD79A, LDLR, ALDH1A2, CRP, CD177, EARS2, DAB2IP, LPCAT1, APOBEC3C, GGT6, NAXD, ANXA1, COX15, MSRA, EPM2AIP1, LRP1B, SLC38A5, COX5B, AATF, GOT2, COX16, SIRPA, INS, DDO, CBS, ITM2A, ARG2, NDUFB6, NT5C, ABHD3, ALDH1A1, DPYD, SLC17A3, METAP1D, BRAF, DDAH1, MTTP, IMPDH1, GMPR2, RRAGD, BRCA1, GLUL, ENOPH1, PTGDS, CPS1, NSDHL, SLC1A3, TYMP, HTR2B, CPT1A, BAAT, COX8A, KMO, ANGPTL4, MTMR4, IDH3B, PER2, ARSD, PGK1, PRTFDC1, BECN1, ALOXE3, GFM1, APOE, BCKDHA, B4GALT4, PGM2, NEIL1, HADH, THBS1, CHRM5, HADHB, CYP2D6, PTGDR, ARG1, TPGS1, CREBL2, C1QTNF12, PRODH2, ABCB4, APOBEC3B, ODC1, MYB, PGAM1, BDKRB2, TREH, UBR1, MLYCD, DHODH, CDS2, CRY2, FOXO3, BAD, NAA20, FADS1, SLC27A6, CYP3A7, PCK2, FOLH1, THEM5, ALDH3A1, ATM, PKIG, ATP5MC3, MTHFD2L, STX3, TNF, DGUOK, MT-ND2, AGT, AKT2, ABCA6, CSAD, APOC2, ALDH3A2, PDHB, GBP2, IDO2, CYP1B1, COX19, CARS2, SLC2A7, HGD, NDUFA1, BEND3, GOT1, GDA, APOA4, BCKDK, COPS5, NME1, ADCY7, CYP4F2, MPST, TK1, RBKS, AVP, IDH2, ARSK, UQCRC2, AACS, DUOXA2, SLC27A3, AK1, GLT6D1, ETFA, ALDH3B1, ATP5MF, HK3, ATP5MC1, APOM, HYI, ACBD7, GCK, ACAT2, COX6A1, CROT, INPP5B, PLPPR2, GDPD5, GPX3, APOA2, DGAT2, PDK4, CYP4F12, BCKDHB, APOBEC3G, NAPRT, MICU1, ENO1, ELOVL6, SAMHD1, SESN1, PARP1, APOBEC3A, MT-CYB, ACSS2, GALE, ITGAV, GLS, DNMT1, SLC28A1, BIRC3, MTHFD2, ANXA13, DGKH, IGF1, ADO, ACSL4, GYS2, GALK2, PRKAB2, CEBPB, LEP, PCBD1, NDUFS7, NT5E, GPHN, SLC38A2, IRF6, CLOCK, AGPAT2, PPP2R5D, ACADL, ADH7, PDGFRA, ACACA, DEGS1, PLA2G4C, FYN, G6PC1, INPP5F, PIK3R2, MT-ND1, IDH1, AQP4, ABHD4, NDUFA10, ALDH4A1, ATG12, PLOD1, ADCY3, RHOA, H6PD, FBP1, FABP3, KYAT3, PDK2, ALDH9A1, AOC1, AGK, GLDC, PRDX3, CD36, APOC3, PAH, DEGS2, SCAP, IDH3G, ALDH7A1, GPT, GSK3A, GRB2, CS, GGT1, ABCG1, CPT1B, DCK, BCS1L, NMNAT1, GALNT1, DAO
Column: BLOODA_ADV-2025-016155-mmc2.xlsx-Supplemental_table_3-Unnamed_10

Genes (321): PKM, CHAC1, STX3, PRKACA, MDH2, NEU4, DDAH2, IDH3B, GSK3B, DLAT, SESN1, COX20, AGPAT2, APOBEC3D, THEM4, NDUFAB1, THBS1, ASPG, MFGE8, MLYCD, HADHB, AOC2, RPS27L, CASP3, GAMT, SLC2A8, DNAJC19, ALDH3B2, RXRA, METAP2, FADS2, CD4, ME1, SLC38A3, TRNT1, COX6A1, CHDH, ATP5MG, GABPA, SLC28A2, ELOVL1, CYP4F12, MT-ND4L, ACOX3, FBP2, ACAT2, MTHFD2L, GALT, INPP5E, NUDT1, MT-ND2, KDSR, SDHB, APOBEC3H, ARSL, CES1, ABCG5, ARHGAP11B, AMD1, LMBRD1, SLC22A2, ACOXL, ACADS, SLC27A5, FABP4, FUCA1, LPIN1, ACOT4, CHCHD10, SLC27A2, HPRT1, DHFR, ACACA, IL15, NDUFC2, ASL, FABP3, DHFR2, ABHD5, FAU, NEIL2, MTHFD1, NHLRC1, ANKRD1, ALDH1B1, GALK1, GGT7, CRY1, H6PD, TIPE3, DNM1L, AGTR1, UQCRH, GFAP, IDH2, ABCG4, MTMR6, ARL2, CTNNBL1, SLC22A11, C1QTNF2, PTGES2, GPIHBP1, TMEM70, INPP4A, ALDH18A1, FADS1, LGALS1, APOBEC3C, ENDOG, BCKDK, EHHADH, SLC7A8, QDPR, NME2, HPD, ALDH3A2, GOT1, ACP5, UPP1, DGAT2, CYP7A1, ALDH3B1, DEGS2, ACBD6, ZC3H12A, RPE, BNIP3, PIK3R3, AKR1B1, AWAT2, AKT1, ABHD4, BCS1L, SLC25A2, APOE, NDUFA10, PAFAH1B2, PRKAG2, HTR2C, SIRT1, ECSIT, MTAP, ATP5ME, ARSF, LDHB, FOXO1, NAXE, DCTD, BDH2, BICD1, ETFB, PYCR1, BDKRB2, ALDH7A1, GPX4, PRKAB2, TNFSF11, APOBEC3B, GNAQ, BCKDHB, ACAT1, FASN, GTPBP3, ITM2B, ADCY8, AIF1, FBXL2, GMPS, CD36, SCARB1, ENPP2, PIGH, ALDOA, DGKI, GSS, MLXIPL, DNMT3A, INPP5J, GMPR, CBFA2T3, TNF, PDHX, NMNAT2, B4GALT5, PLPPR3, ABCA7, CBL, DGKQ, PTGDS, ICAM1, MMAA, KYNU, SLC1A1, CYP46A1, COX4I2, DHRS4, SLC1A4, PAOX, MTTP, ISCU, MICU1, ANXA5, EPRS1, PLPPR4, PSEN1, ELOVL7, NDUFB10, CSF1, PCBD1, PSAP, AKT2, CNR1, MTHFR, APOC4, HHEX, CTH, IER3, SUCLA2, DHTKD1, OSTN, CTSD, ABHD2, AOX1, KAT5, ATP5MC2, ATF2, G6PC2, LRP2, IDH3G, ENO2, PIK3CA, LGSN, PNP, ACLY, TRH, DBT, AWAT1, ERFE, VARS1, ITGB3, GLUL, BAD, HK3, CPT1A, HIF1A, CREB1, PXMP2, SIRPA, AGMO, SHMT1, GNMT, TTL, SLC35C1, ACSBG1, PGD, SREBF1, COX4I1, RNF213, DIP2A, MDH1, AK2, AGPAT5, PARK7, OSBPL2, NDUFA12, ADIPOR1, UPB1, EPHA8, NAA25, C1QTNF12, GPT2, CYP19A1, DHODH, TK2, GOT2, UBR2, ENPP4, ACAA1, IL4I1, PPM1K, ITPA, ADAM15, DPYD, LAG3, SCLY, CETP, AGPAT3, NMNAT1, HK2, HAO1, CLN3, PHKA2, GALNT16, APOC1, CAPN10, APOA4, ADCY4, SLC38A7, LPL, ABCG1, SLC25A10, FBP1, ALOX15, COX5A, BCAT2, MAT2A, AFMID, ALDH9A1, PFKL, NT5C1A, XDH, PRDX2, ALOX5, ACSL5, ATG13, HRAS, CHAT, AVPR1A, NR4A3, MT-ND3
Column: BLOODA_ADV-2025-016155-mmc2.xlsx-Supplemental_table_3-Unnamed_11

Genes (309): UPP2, ALDH3B1, BCO1, PIK3CG, SLC22A12, APOD, PEA15, SLC7A10, BCKDHA, MT-ND5, MICAL2, ITM2C, ART4, ABCA8, SDHD, ASMTL, FGF19, PIGK, COX4I2, CBR1, DHODH, LYRM7, CHKA, DDIT4, IDH3B, ENTPD4, AKR1C1, COA3, GPAM, HK2, OGDH, ACAA1, ABCG5, OSBP, C2CD5, CDK4, AGMAT, KCNH2, SLC1A5, HYKK, ABHD5, DLAT, COX6A2, KDSR, LDLR, MMAB, JAG1, GNMT, SQOR, ALDOB, ATP5F1A, SSTR4, AKT2, ACBD5, GGT1, LCAT, INPP5K, SLC27A5, ALDH1B1, DGKK, GALC, RPS6KB1, SDHC, TSPO, ALDH2, DECR2, FARS2, ADH5, EP300, B4GALT6, IL33, FFAR3, MTR, SLC22A3, DBT, HPGD, GRIA1, LEP, LRP6, DNMT3B, GAPDHS, ALDH1A1, ICAM1, DHRS9, PRKCD, APOE, NT5C, CPT2, PGM1, KYAT1, ENOPH1, PNPO, GANC, BAIAP3, ENPP7, PFKM, SIRPA, CYP1B1, DRD2, PNP, AOC1, NMNAT1, GOT1L1, GSR, G6PC1, APOBEC3F, PGLS, HK3, TARBP1, NDUFA11, NMNAT3, SLC5A1, MT3, NDUFS4, SESN2, PREX1, AGPAT3, PDHX, DPYS, ADAM9, NAA30, CROT, MTHFR, FGF2, ACAT1, PPARD, CDKN1A, PLPP3, FAH, RPEL1, ATP5PB, AGPAT4, MCAT, FABP5, ALDH7A1, SDHA, GSK3B, HACL1, KGD4, TTLL1, PDE4DIP, PLPPR4, ELOVL1, LDHC, ACMSD, MT-ND3, MAT2B, INPP4B, ASNS, TDO2, GALK2, SLC28A3, PPP1CA, APOBEC3C, P2RX4, COX6B1, LTA4H, ADCY5, CLIP3, PPP2R1B, ABL1, GMPR2, SUCLA2, BRCA1, MMACHC, KMO, HSPD1, COX5A, NR3C1, IBA57, AKT1, ALDH3B2, ACSBG2, ALDH9A1, S100A9, DHFR2, HDAC9, ACOXL, SIRT1, CTH, COX6A1, IDH1, KYAT3, CPT1A, AK4, MT-ND4, ABCD1, DPYD, ADCY9, SBNO2, NDUFA12, SLC36A4, CYP1A2, HS6ST2, DAB2, APOA5, TAT, PTGS2, ASAH1, INPP5J, HADHA, ACACA, PSMA1, UGT1A8, ENPP6, NAGS, APOBEC3D, LIPT1, IDH3A, PRKACB, APOA1, GSN, RGS2, CLTCL1, ASPH, SLC2A1, NUDT15, SIRT2, PIK3R5, VARS2, PTGDS, SDS, HILPDA, CASP6, MTHFD2, ATP5MC3, GCG, CD36, TOMM22, ABCG4, FADS1, SLC1A2, APOB, ASMT, SLC27A3, EDN1, GPT, PDPR, PAFAH1B3, ATG5, ST3GAL2, CLEC7A, AMDHD1, MTHFD1, SLC26A1, JUN, SMIM22, KHSRP, NFKBIA, MAT1A, HPRT1, C1QTNF1, ATG16L1, FLOT1, ALPI, CIDEA, CDA, ATP5MF, NDUFA13, GRAMD1A, LDAF1, NR1H4, DTYMK, PRDX5, SLC27A4, CCL5, NPL, XDH, FBP2, IL4I1, ABHD6, SLC38A4, EGFR, PDK3, PITPNA, G6PC3, ASRGL1, LPIN2, COX4I1, DLD, PRTFDC1, MDH2, ME3, ACSL6, NT5C2, CYP51A1, HPDL, CCNB1, ACADM, ATP5IF1, NMNAT2, CRY2, ATF3, GATM, SHMT2, AHNAK, UPP1, RXRA, APOC2, ATG2A, MTAP, GRM1, ARSG, MTMR7, GPLD1, NAA10, ALOX12B, ASPA, PYCR2
Column: BLOODA_ADV-2025-016155-mmc2.xlsx-Supplemental_table_3-Unnamed_12

Genes (295): KDM1A, UROD, SLC39A8, SDSL, FITM2, LDLR, UPP2, GSR, FGFR3, BCKDHB, APOA2, HDAC1, NDUFS3, CSNK1D, AMACR, WDTC1, GHSR, MTMR8, CAT, ALDH7A1, AKR1C3, DAO, ME2, PLEKHA3, AKT1, CREBL2, COX8A, PTS, MTHFS, SESN3, ABCG5, GAD1, LPIN3, IL1B, COX6B1, ASPA, ENPP7, EDN1, APOB, NAA35, EP300, EMP3, MT-ND1, SIRT3, SLC1A3, NDUFB5, INPPL1, GAL3ST1, LYPLA1, DTYMK, NAPRT, CD160, LIPE, FFAR2, MDH1, PITPNB, ALDH3B2, GRAMD1B, ME1, ATG2B, APOA5, ETHE1, ASL, FARSA, CNRIP1, CPT1A, ARSH, KYNU, PINK1, ISCU, HADH, ABHD6, MPDZ, LIPC, ARF1, GALT, COX5B, CLCN3, FBP1, GBA1, ACADL, IDH3G, NR1H2, ATP6V1G1, RPIA, PIK3R6, UQCRH, C1QTNF12, JAK3, CYP1B1, MMADHC, GAPDH, ACOT8, HKDC1, SLC17A5, SLC38A5, MT-ND3, CPT2, PID1, C3, TNFSF11, NUDT16, ALOXE3, MIEF2, DHFR, ENTPD4, FYN, COX5A, FDX1, AGPAT5, ABCG8, CLTCL1, SCD, ACOT1, SLC2A9, SLC1A6, MTRR, CYP7A1, DHCR24, CBR1, ASS1, GLUD1, P2RX7, CFLAR, NDUFA12, ST3GAL4, ADK, PLA2G4A, MT-ND2, ALDOC, ITGB1, AUP1, ATF5, INPP5D, PGK1, ATG7, FOLH1, ERFE, PIK3R1, MT-ND5, ENO3, NCOR1, GOT2, MAOA, GPR37L1, PPP2R1A, FABP6, NMNAT2, APOC3, IDH3B, APOBEC3D, MTHFD2L, PHGDH, MMACHC, LRAT, BID, SESN1, ALDH3A2, ARG1, DGKQ, CHKB, SLC27A1, TTLL10, APOC1, APOE, SLC27A5, MTHFD1, CYP24A1, NT5M, PPP1CB, KLRK1, MMUT, AOC1, HAO1, FABP3, PYCR3, MT-ND4L, SLC5A2, GNAI2, HPRT1, OAT, CLDN1, PISD, GSS, AGPAT4, CEBPD, FADS1, ATG16L2, SCN3A, ALDH2, AK5, MPST, PPARG, CYP7B1, THRSP, GCK, APOBEC3F, MT-ND6, DRD3, ACOT7, DLD, PRKCD, PLPPR5, TPI1, CDADC1, ACAA2, NUDT15, POLD1, ATP5PD, MAT1A, ICMT, NAA11, PDK3, PAFAH2, NOXRED1, SLC22A5, NME2, NMNAT3, CD74, PRPS2, DUOXA1, ATP5F1B, ATP5MG, ADAMTS13, SLC25A16, PRDX1, PFKP, BRSK2, INPP5K, ABCA9, PC, SLC3A2, ABL2, L2HGDH, S100A8, DPYD, HCST, NDUFC1, APOBEC3G, ACAT1, SDHA, SUCLG1, AGXT, PRKACG, NME3, ADIPOQ, NSDHL, SUOX, RIPK1, PHKA1, PTGDS, IDH2, SGMS1, SQLE, DNAJC30, G6PC1, PRPS1, LIPG, MLYCD, ASAH2, BAD, ACP6, RGS4, AOC2, ECHS1, ADCY6, PSMA2, MRI1, ALDH9A1, COA5, SLC27A2, OGDH, NDUFA2, ACOT9, SLC29A1, IDO1, FGF21, SLC25A15, LYN, PIGL, GRIA2, CTH, DPYSL2, ACAA1, NMRK1, DPYS, HDAC6, CASP7, LRP8, PRDX4, PDK4, HMGCL, ACOT4, CYP1A1, ATP5ME
Column: BLOODA_ADV-2025-016155-mmc2.xlsx-Supplemental_table_3-Unnamed_13

Paper: PMC12874316 (part 1 of 7)
